Paper: PMC5706502
Gene lists read by software from the paper's tables and supplementary files (Rummagene). Names were converted to human gene symbols, whatever the organism studied; row order is not kept.

Column: JCMM-21-3204.nxml--Gene
Caption: We constructed DMCN that included 98 genes, 86 microRNAs and **1**  The top 10 degree list of miRNAs, genes and lncRNAsVEGFAESR1TP53EP300FOXO1KRASHMGA2HIF1APPARGEDNRA
Genes (10): EDNRA EP300 ESR1 FOXO1 HIF1A HMGA2 KRAS PPARG TP53 VEGFA
